Paper: PMC11275342
Gene lists read by software from the paper's tables and supplementary files (Rummagene). Names were converted to human gene symbols, whatever the organism studied; row order is not kept.

Column: cimb-46-00382.nxml-Table_2-Protein_ID
Genes (10): IL13 IL10 IL22 IL6 IL17F IL4 CCL20 IL2 IL5 IL17A
